Paper: PMC7492876
Source: Rummagene, which extracts columns of genes from supplementary tables. Genes are given as human symbols even where the study used another organism, and not in the table's order.

Column: ECAM2020-7049812.nxml--Gene_symbol
Caption: PLCB1, NOS3, CCL5, FGF2, ESR2, STAT5A, WNT5A, HTR2C, HTR2A, CCL2, CRH, APOE, and CFD (**Table 1**)  Information of 64 hub targetsMAPK1SRCPIK3R1VEGFATP53EGFRJUNAGTIL6EGFMAPK8FOSF2FN1EDN1TNFPPBPESR1NCOA1CTNNB1NR3C1ALBRXRACBLINSPRKACAAHSGTGFB1HSPA8ARFGF23GNASNFKB1GAS6PRKCDAVPR2APOA1PDGFBHSP90AB1IL4HSPA1AIGF2SIRT1PPARGPPARACDC42PGRIFNGCST3NCOA3TAC1PLCB1NOS3CCL5FGF2ESR2STAT5AWNT5AHTR2CHTR2ACCL2CRHAPOECFD
Genes (64): AGT, AHSG, ALB, APOA1, APOE, AR, AVPR2, CBL, CCL2, CCL5, CDC42, CFD, CRH, CST3, CTNNB1, EDN1, EGF, EGFR, ESR1, ESR2, F2, FGF2, FGF23, FN1, FOS, GAS6, GNAS, HSP90AB1, HSPA1A, HSPA8, HTR2A, HTR2C, IFNG, IGF2, IL4, IL6, INS, JUN, MAPK1, MAPK8, NCOA1, NCOA3, NFKB1, NOS3, NR3C1, PDGFB, PGR, PIK3R1, PLCB1, PPARA, PPARG, PPBP, PRKACA, PRKCD, RXRA, SIRT1, SRC, STAT5A, TAC1, TGFB1, TNF, TP53, VEGFA, WNT5A
